Paper: PMC4280507
Source: Rummagene, which extracts columns of genes from supplementary tables. Genes are given as human symbols even where the study used another organism, and not in the table's order.

Column: biology-03-00670.nxml--Methyl_Mark
Caption: MBP binding to methylated CpGs in different cell/tissue types and at different genomic loci (**Table 1**)  Examples of proteins, which bind to methyl marks5mCMBD1MBD2MBD3MBD45hmC5fCCREB1SRSF2SRSF35CaCEHMT1NCOR2PRP31DNMT1
Genes (11): MBD1, PRPF31, MBD4, CREB1, MBD2, DNMT1, MBD3, EHMT1, NCOR2, SRSF2, SRSF3
